Source: Rummagene, which extracts columns of genes from supplementary tables. Genes are given as human symbols even where the study used another organism, and not in the table's order.

Genes (8): CD7, FCGR3B, IL3RA, PTPRC, VPREB1, CD34, NCAM1, CD24
Column: v1.xml-Table_3-Lineage_Surface_Markers

Genes (10): IL7R, CD4, ITGB3, CD22, CD38, MME, CD19, CD33, KIT, IGLL1
Column: v1.xml-Table_3-Intracellular_Markers

Paper: PMC7508923
